Paper: PMC11978551
Gene lists read by software from the paper's tables and supplementary files (Rummagene). Names were converted to human gene symbols, whatever the organism studied; row order is not kept.

Column: 210_2024_3530_MOESM2_ESM.pdf-37-Common
Genes (26): ADRA1B, ALDH1A1, CA5A, CCR2, CHRM5, CTSK, CYP26A1, CYP26B1, EPHX1, ESR2, F2, FGFR1, GABBR1, GABBR2, GPR18, GPR55, HRH4, LDHA, LDHB, MAOA, PAK1, PANK3, PGR, QPCT, RNASEH1, SLC6A4
